Gene lists read by software from the paper's tables and supplementary files (Rummagene). Names were converted to human gene symbols, whatever the organism studied; row order is not kept.

Genes (242): ACTB, ADRM1, ALG3, ALYREF, ANLN, ANP32B, ANP32E, APOBEC3D, APOL6, ARHGEF1, ARL4C, ARPC1B, ARPC5, ARPC5L, ATAD2, BIRC5, BMS1, BUB1B, C1QA, C1QB, C1orf35, CACYBP, CALR, CALU, CANT1, CARM1, CARMIL2, CCDC137, CCDC167, CCNB1, CD38, CD44, CD82, CDC42SE1, CDC45, CDC6, CDCA3, CDCA7, CDCA8, CDK6, CENPF, CENPQ, CEP55, CFL1, CHAF1A, CHST11, CKAP4, CKS2, CLEC2B, CMTM3, CNPY3, COL11A1, COL6A1, COL7A1, COTL1, CPA4, CPOX, CST7, CTU2, CXCL9, DAP3, DAXX, DDX21, DKC1, DNAJC9, DNMT1, DNTTIP1, DRAP1, EFHD2, EIF2S2, EIF5B, EPHB2, EPSTI1, FAM114A1, FAM32A, FBL, FMNL1, FN1, FOSL1, FSCN1, FTSJ1, GARS1, GART, GBP1, GBP2, GFPT2, GINS2, GPR68, GPRIN1, H1-4, H1-5, H2AX, H3C14, HIVEP3, HM13, HMGB2, HNRNPA3, HNRNPAB, HNRNPF, HPS5, HS3ST3A1, HS3ST3B1, HSP90B1, ICAM1, IFI16, IFI35, IL15RA, IQGAP3, ITPKA, KCNN4, KCTD17, KIF18B, KIF4A, KIFC1, KPNA2, KPNB1, LAG3, LAT, LGALS1, LGALS3BP, LIF, LIMK1, LMNB2, LRRC59, LYPD1, MCM10, MDK, MEA1, MKI67, MRGBP, MRPL9, MSANTD3, MSN, MTHFD1L, NCAPH, NEK2, NME1, NME2, NOLC1, NOP56, NOP58, NUCLEOLIN, NUDT1, OLFML3, OR2AT4, OSM, PAK1IP1, PANX2, PARP1, PDIA4, PDIA6, PFDN2, PFN1, PIM1, PKP3, PLAUR, PLP2, PPAN, PPM1G, PPP1R14B, PPP1R18, PRCC, PRMT1, PRR5L, PSAT1, PSMA5, PSMB10, PSMB4, PSMC2, PSME2, PSMG3, PTMA, PTMS, PTTG1, PUS1, QSOX1, RAC2, RACGAP1, RALA, RAN, RANBP1, RBCK1, RBM28, RGS19, RNASEH2A, RNF4, RRM2, RUVBL2, S100A11, SCNM1, SERP1, SERPINH1, SH3BGRL3, SIRPG, SKA1, SLC20A1, SNRPA1, SNRPC, SNRPD1, SNRPD2, SNX21, SNX8, SRSF3, SRSF9, STARD3, STAT1, STRIP2, STX4, SUPT5H, SURF4, TACC3, TAGLN2, TAP1, TAP2, TARS1, TBL2, TCOF1, TIMELESS, TIMP1, TK1, TMSB10, TNFSF4, TNIP2, TOP1, TPD52L2, TPM3, TPM4, TPX2, TSKU, UBE2C, UBE2L6, UBE2S, UGGT1, UTP14A, VAMP5, VASP, WARS1, WDR62, YWHAG, ZBTB32, ZIC2, ZYX
Column: 41467_2021_21068_MOESM10_ESM.xlsx-Upregulated_genes-Gene_Symbol
Caption: across the two cohorts, including multiple cell cycle and proliferation (CCNB1, CDC45, CDC6, CDCA3, CDCA**7**)  Supplementary Data 7

Genes (83): ABCA5, ACOX2, ACVR2A, ADCY5, AKAP6, ALDH3A2, ALPK3, AR, ASPA, ATP7B, BTBD7, CACNA1D, CCSER1, CEP70, CHST9, CLMN, CTDSPL, DHX40, DNAI4, DRC11, DSC2, ENPP5, EPB41L4A, FAAH, FAM47E, FARP1, FRY, GAREM1, GLB1L, GRAMD1C, GTF2IRD2, HYKK, ICA1, IFT57, ILDR1, KCNJ3, KIAA1549, LRRC36, MANSC1, MASP1, MTMR12, MTSS1, MUC4, MYO5C, NDRG2, NFIA, NME9, NOVA1, NR3C2, NSUN7, PDE9A, PER3, PLCH1, PRKAA2, PROM1, PRUNE2, PUM1, QRFPR, RCAN2, RCBTB2, RERE, RERG, SCAPER, SEMA5A, SHROOM3, SIPA1L1, SLC25A27, SORBS2, SORT1, SYDE2, TEX9, TJP1, TRHDE, UBE4B, USP44, WDR17, WLS, ZMYND12, ZNF132, ZNF433, ZNF442, ZNF704, ZNF844
Column: 41467_2021_21068_MOESM10_ESM.xlsx-Downregulated_genes-Gene_Symbol
Caption: across the two cohorts, including multiple cell cycle and proliferation (CCNB1, CDC45, CDC6, CDCA3, CDCA**7**)  Supplementary Data 7

Genes (243): ABL1, AKT1, AKT2, AKT3, ALK, APC, AR, ARAF, ARID1A, ARID1B, ARID2, ASXL1, ATM, ATRX, AURKA, AURKB, AXL, B2M, BAP1, BCL2, BCL2L1, BCL2L12, BCL6, BCOR, BCORL1, BLM, BMPR1A, BRAF, BRCA1, BRCA2, BRD4, BRIP1, BUB1B, CARD11, CBL, CBLB, CCND1, CCND2, CCND3, CCNE1, CD274, CD79B, CDC73, CDH1, CDK4, CDK6, CDKN1A, CDKN1B, CDKN1C, CDKN2A, CDKN2B, CDKN2C, CEBPA, CHEK2, CIITA, CREBBP, CRKL, CRLF2, CRTC1, CTNNB1, CUX1, CYLD, DDB2, DDR2, DICER1, DIS3, DNMT3A, EGFR, EP300, ERBB2, ERBB3, ERBB4, ERCC2, ERCC3, ERCC4, ERCC5, ESR1, ETV1, ETV4, ETV5, ETV6, EWSR1, EXT1, EXT2, EZH2, FANCA, FANCC, FANCD2, FANCE, FANCF, FANCG, FAS, FBXW7, FGFR1, FGFR2, FGFR3, FGFR4, FH, FLCN, FLT1, FLT3, FLT4, GATA3, GATA4, GATA6, GLI1, GLI2, GNA11, GNAQ, GNAS, GPC3, H3-3A, HNF1A, HRAS, ID3, IDH1, IDH2, IGF1R, IKZF1, JAK2, JAK3, KDM5C, KDM6A, KDR, KIT, KMT2C, KMT2D, KRAS, LMO1, LMO2, MAP2K1, MAP2K4, MAP3K1, MAPK1, MCL1, MDM2, MDM4, MECOM, MEF2B, MEN1, MET, MITF, MLH1, MPL, MSH2, MSH6, MTOR, MUTYH, MYB, MYBL1, MYC, MYCL, MYCN, MYD88, NBN, NF1, NF2, NFE2L2, NFKBIA, NFKBIZ, NKX2-1, NOTCH1, NOTCH2, NPM1, NRAS, NTRK1, NTRK2, NTRK3, PALB2, PAX5, PBRM1, PDCD1LG2, PDGFRA, PDGFRB, PHF6, PHOX2B, PIK3C2B, PIK3CA, PIK3R1, PIM1, PMS1, PMS2, PRDM1, PRF1, PRKAR1A, PRKCI, PRKDC, PRKN, PTCH1, PTEN, PTPN11, RAD21, RAF1, RARA, RB1, REL, RELN, RET, ROS1, RUNX1, SBDS, SDHAF2, SDHB, SDHC, SDHD, SETBP1, SETD2, SF3B1, SH2B3, SMAD2, SMAD4, SMARCA4, SMARCB1, SMC3, SMO, SOCS1, SOX2, SOX9, SRSF2, STAG2, STAT3, STAT6, STK11, SUFU, SUZ12, TCF3, TCF7L2, TENT5C, TERT, TET2, TNFAIP3, TP53, TSC1, TSC2, U2AF1, VHL, WRN, WT1, XPA, XPC, XPO1, ZNF217, ZRSR2
Column: 41467_2021_21068_MOESM16_ESM.xlsx-Evaluated_genes_3v_Oncopa-Genes
Caption: the present genomic analysis, mutation and CNA of 244 genes were analyzed (Supplementary Data **13**)  Supplementary Data 13

Genes (219): ABL1, AKT1, AKT2, ALK, APC, AR, ARAF, ARID1A, ARID1B, ARID2, ASXL1, ATM, ATRX, AURKA, AURKB, AXL, B2M, BAP1, BCL2L1, BCL2L12, BCL6, BCOR, BCORL1, BLM, BRAF, BRCA1, BRCA2, BRD4, BRIP1, BUB1B, CARD11, CBL, CBLB, CCND3, CCNE1, CDC73, CDH1, CDK4, CDK6, CDKN1A, CDKN1B, CDKN1C, CDKN2A, CDKN2B, CEBPA, CHEK2, CIITA, CREBBP, CRLF2, CRTC1, CTNNB1, CUX1, CYLD, DDB2, DDR2, DICER1, DIS3, DNMT3A, EGFR, EP300, ERBB2, ERBB3, ERBB4, ERCC2, ERCC3, ERCC4, ERCC5, ESR1, ETV1, ETV4, ETV5, ETV6, EWSR1, EXT1, EXT2, EZH2, FANCA, FANCC, FANCD2, FANCE, FANCF, FANCG, FAS, FBXW7, FGFR1, FGFR2, FGFR3, FGFR4, FH, FLCN, FLT1, FLT4, GATA3, GATA4, GLI1, GLI2, GNA11, GNAQ, GNAS, GPC3, HNF1A, HRAS, ID3, IDH1, IDH2, IGF1R, JAK2, JAK3, KDM5C, KDM6A, KDR, KIT, KMT2D, KRAS, LMO2, MAP2K1, MAP2K4, MAP3K1, MAPK1, MCL1, MDM2, MDM4, MECOM, MEF2B, MEN1, MET, MITF, MLH1, MPL, MSH2, MSH6, MTOR, MUTYH, MYB, MYBL1, MYC, MYCL, MYCN, NBN, NF1, NF2, NFE2L2, NFKBIA, NFKBIZ, NKX2-1, NOTCH1, NOTCH2, NPM1, NTRK1, NTRK2, NTRK3, PALB2, PAX5, PBRM1, PDCD1LG2, PDGFRA, PDGFRB, PHF6, PHOX2B, PIK3C2B, PIK3CA, PIK3R1, PMS1, PMS2, PRDM1, PRF1, PRKAR1A, PRKDC, PRKN, PTCH1, PTEN, PTPN11, RAD21, RAF1, RARA, RB1, REL, RET, ROS1, RUNX1, SBDS, SDHB, SDHD, SETBP1, SETD2, SF3B1, SH2B3, SMAD2, SMAD4, SMARCA4, SMARCB1, SMC3, SMO, SOCS1, SOX2, SOX9, SRSF2, STAG2, STAT3, STAT6, STK11, SUFU, TCF3, TCF7L2, TERT, TET2, TNFAIP3, TP53, TSC1, TSC2, U2AF1, VHL, WRN, WT1, XPA, XPC, XPO1, ZNF217, ZRSR2
Column: 41467_2021_21068_MOESM5_ESM.xlsx-Mut_oncop_cc_ncc-genes
Caption: RCC in each of the three cohorts independently and in combination (Methods). BAP1 and NF**2**  Supplementary Data 2

Genes (16): BAP1, CBLB, CD274, CDKN1A, CDKN2A, CDKN2B, FANCD2, FH, GATA4, JAK2, MYCL, NFKBIZ, PDCD1LG2, PTEN, SETD2, VHL
Column: 41467_2021_21068_MOESM5_ESM.xlsx-deep_del_oncop_cc_ncc-genes
Caption: RCC in each of the three cohorts independently and in combination (Methods). BAP1 and NF**2**  Supplementary Data 2

Genes (24): APC, CCND3, CCNE1, CRKL, EGFR, FGFR4, FLT4, KDR, KIT, MAP3K1, MCL1, MDM2, MET, MYCL, MYCN, NOTCH2, NPM1, PDGFRA, PDGFRB, PIK3R1, PIM1, SDHAF2, SOX2, TERT
Column: 41467_2021_21068_MOESM5_ESM.xlsx-high_amp_oncop_cc_ncc-genes
Caption: RCC in each of the three cohorts independently and in combination (Methods). BAP1 and NF**2**  Supplementary Data 2

Genes (181): ABL1, AKT2, AKT3, ALK, APC, AR, ARID1A, ARID1B, ARID2, ASXL1, ATM, ATRX, AXL, B2M, BAP1, BCL6, BCOR, BCORL1, BLM, BMPR1A, BRAF, BRCA1, BRCA2, BRD4, BRIP1, BUB1B, CARD11, CBL, CBLB, CCND2, CCND3, CD274, CDC73, CDH1, CDKN1B, CDKN1C, CDKN2C, CEBPA, CHEK2, CIITA, CREBBP, CRTC1, CTNNB1, CUX1, CYLD, DDR2, DICER1, DIS3, DNMT3A, EGFR, EP300, ERBB2, ERBB3, ERBB4, ERCC2, ERCC3, ERCC4, ERCC5, ESR1, ETV1, ETV4, ETV5, EWSR1, EXT1, EXT2, EZH2, FANCD2, FANCE, FANCG, FBXW7, FGFR1, FGFR3, FGFR4, FH, FLCN, FLT1, FLT3, FLT4, GATA3, GLI1, GLI2, GNAS, HNF1A, IDH1, IDH2, IGF1R, JAK2, JAK3, KDM5C, KDM6A, KDR, KMT2C, KMT2D, KRAS, MAP3K1, MAPK1, MDM4, MECOM, MEN1, MET, MITF, MLH1, MSH2, MSH6, MTOR, MUTYH, MYB, MYBL1, MYCL, MYCN, NBN, NF1, NF2, NFE2L2, NFKBIZ, NOTCH1, NOTCH2, NRAS, NTRK1, NTRK2, NTRK3, PALB2, PAX5, PBRM1, PDCD1LG2, PDGFRA, PDGFRB, PHF6, PIK3C2B, PIK3CA, PIK3R1, PMS1, PRDM1, PRF1, PRKAR1A, PRKCI, PRKDC, PRKN, PTCH1, PTEN, PTPN11, RAD21, RAF1, RARA, RB1, RELN, RET, ROS1, RUNX1, SBDS, SDHB, SDHD, SETBP1, SETD2, SF3B1, SMAD2, SMAD4, SMARCA4, SMARCB1, SMC3, SOX2, SOX9, SRSF2, STAG2, STAT3, STAT6, SUFU, SUZ12, TCF7L2, TENT5C, TERT, TET2, TNFAIP3, TP53, TSC1, TSC2, VHL, WRN, XPC, XPO1, ZNF217
Column: 41467_2021_21068_MOESM5_ESM.xlsx-mut_tcga_cc_ncc-genes
Caption: RCC in each of the three cohorts independently and in combination (Methods). BAP1 and NF**2**  Supplementary Data 2

Genes (241): ABL1, AKT1, AKT2, AKT3, ALK, APC, AR, ARAF, ARID1A, ARID1B, ARID2, ASXL1, ATM, ATRX, AURKA, AURKB, AXL, B2M, BAP1, BCL2, BCL2L1, BCL2L12, BCL6, BCOR, BCORL1, BLM, BMPR1A, BRAF, BRCA1, BRCA2, BRD4, BRIP1, BUB1B, CARD11, CBL, CBLB, CCND1, CCND2, CCND3, CCNE1, CD274, CD79B, CDC73, CDH1, CDK4, CDK6, CDKN1A, CDKN1B, CDKN1C, CDKN2A, CDKN2B, CDKN2C, CEBPA, CHEK2, CIITA, CREBBP, CRKL, CRTC1, CTNNB1, CUX1, CYLD, DDB2, DDR2, DICER1, DIS3, DNMT3A, EGFR, EP300, ERBB2, ERBB3, ERBB4, ERCC2, ERCC3, ERCC4, ERCC5, ESR1, ETV1, ETV4, ETV5, ETV6, EWSR1, EXT1, EXT2, EZH2, FANCA, FANCC, FANCD2, FANCE, FANCF, FANCG, FAS, FBXW7, FGFR1, FGFR2, FGFR3, FGFR4, FH, FLCN, FLT1, FLT3, FLT4, GATA3, GATA4, GATA6, GLI1, GLI2, GNA11, GNAQ, GNAS, GPC3, H3-3A, HNF1A, HRAS, ID3, IDH1, IDH2, IGF1R, IKZF1, JAK2, JAK3, KDM5C, KDM6A, KDR, KIT, KMT2C, KMT2D, KRAS, LMO1, LMO2, MAP2K1, MAP2K4, MAP3K1, MAPK1, MCL1, MDM2, MDM4, MECOM, MEF2B, MEN1, MET, MITF, MLH1, MPL, MSH2, MSH6, MTOR, MUTYH, MYB, MYBL1, MYC, MYCL, MYCN, MYD88, NBN, NF1, NF2, NFE2L2, NFKBIA, NFKBIZ, NOTCH1, NOTCH2, NPM1, NRAS, NTRK1, NTRK2, NTRK3, PALB2, PAX5, PBRM1, PDCD1LG2, PDGFRA, PDGFRB, PHF6, PHOX2B, PIK3C2B, PIK3CA, PIK3R1, PIM1, PMS1, PMS2, PRDM1, PRF1, PRKAR1A, PRKCI, PRKDC, PRKN, PTCH1, PTEN, PTPN11, RAD21, RAF1, RARA, RB1, REL, RELN, RET, ROS1, RUNX1, SBDS, SDHAF2, SDHB, SDHC, SDHD, SETBP1, SETD2, SF3B1, SH2B3, SMAD2, SMAD4, SMARCA4, SMARCB1, SMC3, SMO, SOCS1, SOX2, SOX9, SRSF2, STAG2, STAT3, STAT6, STK11, SUFU, SUZ12, TCF3, TCF7L2, TENT5C, TERT, TET2, TNFAIP3, TP53, TSC1, TSC2, U2AF1, VHL, WRN, WT1, XPA, XPC, XPO1, ZNF217, ZRSR2
Column: 41467_2021_21068_MOESM5_ESM.xlsx-deep_del_tcga_cc_ncc-genes
Caption: RCC in each of the three cohorts independently and in combination (Methods). BAP1 and NF**2**  Supplementary Data 2

Genes (138): ABL1, AKT1, AKT3, ALK, APC, ARAF, ATM, AURKA, BCL2, BCL6, BRAF, BRCA1, BRCA2, BRIP1, CARD11, CBL, CBLB, CCND1, CCND2, CCND3, CD274, CD79B, CDC73, CDH1, CDK4, CDK6, CDKN1A, CDKN1C, CIITA, CREBBP, CTNNB1, CUX1, DDR2, DIS3, DNMT3A, EGFR, EP300, ERBB2, ERBB4, ERCC4, ERCC5, ETV1, ETV4, ETV5, EXT1, EXT2, EZH2, FANCA, FANCE, FANCF, FBXW7, FGFR1, FGFR4, FH, FLT1, FLT3, FLT4, GATA3, GATA6, GLI1, GNAS, H3-3A, HNF1A, HRAS, IDH1, IDH2, JAK2, KIT, KMT2C, LMO2, MAP2K1, MAP3K1, MCL1, MDM2, MDM4, MECOM, MET, MITF, MLH1, MYBL1, MYC, MYCL, MYCN, MYD88, NBN, NF1, NFE2L2, NFKBIA, NFKBIZ, NOTCH1, NOTCH2, NPM1, NTRK1, PALB2, PDCD1LG2, PDGFRA, PDGFRB, PHF6, PHOX2B, PIK3C2B, PIK3CA, PIM1, PMS1, PMS2, PRDM1, PRKAR1A, PRKCI, PRKDC, PTEN, PTPN11, RAD21, RAF1, RARA, RELN, SBDS, SDHB, SDHC, SDHD, SETBP1, SETD2, SF3B1, SH2B3, SMAD2, SMAD4, SMO, SOCS1, SOX2, SOX9, SRSF2, STAG2, STAT3, SUZ12, TERT, TET2, TSC1, TSC2, WT1, ZNF217
Column: 41467_2021_21068_MOESM5_ESM.xlsx-high_amp_tcga_cc_ncc-genes
Caption: RCC in each of the three cohorts independently and in combination (Methods). BAP1 and NF**2**  Supplementary Data 2

Genes (232): ABL1, AKT1, AKT2, ALK, APC, AR, ARAF, ARID1A, ARID1B, ARID2, ASXL1, ATM, ATRX, AURKA, AURKB, AXL, B2M, BAP1, BCL2, BCL2L1, BCL2L12, BCL6, BCOR, BCORL1, BLM, BRAF, BRCA1, BRCA2, BRD4, BRIP1, BUB1B, CARD11, CBL, CBLB, CCND2, CCND3, CCNE1, CD274, CDC73, CDH1, CDK4, CDK6, CDKN1A, CDKN1B, CDKN1C, CDKN2A, CDKN2B, CDKN2C, CEBPA, CHEK2, CIITA, CREBBP, CRLF2, CRTC1, CTNNB1, CUX1, CYLD, DDB2, DDR2, DICER1, DIS3, DNMT3A, EGFR, EP300, ERBB2, ERBB3, ERBB4, ERCC2, ERCC3, ERCC4, ERCC5, ESR1, ETV1, ETV4, ETV5, ETV6, EWSR1, EXT1, EXT2, EZH2, FANCA, FANCC, FANCD2, FANCE, FANCF, FANCG, FAS, FBXW7, FGFR1, FGFR2, FGFR3, FGFR4, FH, FLCN, FLT1, FLT3, FLT4, GATA3, GATA4, GATA6, GLI1, GLI2, GNA11, GNAQ, GNAS, GPC3, HNF1A, HRAS, ID3, IDH1, IDH2, IGF1R, IKZF1, JAK2, JAK3, KDM5C, KDM6A, KDR, KIT, KMT2D, KRAS, LMO2, MAP2K1, MAP2K4, MAP3K1, MAPK1, MCL1, MDM2, MDM4, MECOM, MEF2B, MEN1, MET, MITF, MLH1, MPL, MSH2, MSH6, MTOR, MUTYH, MYB, MYBL1, MYC, MYCL, MYCN, NBN, NF1, NF2, NFE2L2, NFKBIA, NFKBIZ, NKX2-1, NOTCH1, NOTCH2, NPM1, NRAS, NTRK1, NTRK2, NTRK3, PALB2, PAX5, PBRM1, PDCD1LG2, PDGFRA, PDGFRB, PHF6, PHOX2B, PIK3C2B, PIK3CA, PIK3R1, PIM1, PMS1, PMS2, PRDM1, PRF1, PRKAR1A, PRKCI, PRKDC, PRKN, PTCH1, PTEN, PTPN11, RAD21, RAF1, RARA, RB1, REL, RET, ROS1, RUNX1, SBDS, SDHB, SDHC, SDHD, SETBP1, SETD2, SF3B1, SH2B3, SMAD2, SMAD4, SMARCA4, SMARCB1, SMC3, SMO, SOCS1, SOX2, SOX9, SRSF2, STAG2, STAT3, STAT6, STK11, SUFU, SUZ12, TCF3, TCF7L2, TENT5C, TERT, TET2, TNFAIP3, TP53, TSC1, TSC2, U2AF1, VHL, WRN, WT1, XPA, XPC, XPO1, ZNF217, ZRSR2
Column: 41467_2021_21068_MOESM4_ESM.xlsx-oncop_maf-BEST_EFF_GENE
Caption: (total N = 208) in three distinct cohorts (two whole exome sequencing [WES] and **1**)  Supplementary Data 1

Genes (241): ABL1, AKT1, AKT2, AKT3, ALK, APC, AR, ARAF, ARID1A, ARID1B, ARID2, ASXL1, ATM, ATRX, AURKA, AURKB, AXL, B2M, BAP1, BCL2, BCL2L1, BCL2L12, BCL6, BCOR, BCORL1, BLM, BMPR1A, BRAF, BRCA1, BRCA2, BRD4, BRIP1, BUB1B, CARD11, CBL, CBLB, CCND1, CCND2, CCND3, CCNE1, CD274, CD79B, CDC73, CDH1, CDK4, CDK6, CDKN1A, CDKN1B, CDKN1C, CDKN2A, CDKN2B, CDKN2C, CEBPA, CHEK2, CIITA, CREBBP, CRKL, CRLF2, CRTC1, CTNNB1, CUX1, CYLD, DDB2, DDR2, DICER1, DIS3, DNMT3A, EGFR, EP300, ERBB2, ERBB3, ERBB4, ERCC2, ERCC3, ERCC4, ERCC5, ESR1, ETV1, ETV4, ETV5, ETV6, EWSR1, EXT1, EXT2, EZH2, FANCA, FANCC, FANCD2, FANCE, FANCF, FANCG, FAS, FBXW7, FGFR1, FGFR2, FGFR3, FGFR4, FH, FLCN, FLT1, FLT3, FLT4, GATA3, GATA4, GATA6, GLI1, GLI2, GNA11, GNAQ, GNAS, GPC3, H3-3A, HNF1A, HRAS, ID3, IDH1, IDH2, IGF1R, IKZF1, JAK2, JAK3, KDM5C, KDM6A, KDR, KIT, KMT2D, KRAS, LMO1, LMO2, MAP2K1, MAP2K4, MAP3K1, MAPK1, MCL1, MDM2, MDM4, MECOM, MEF2B, MEN1, MET, MITF, MLH1, MPL, MSH2, MSH6, MTOR, MUTYH, MYB, MYBL1, MYC, MYCL, MYCN, MYD88, NBN, NF1, NF2, NFE2L2, NFKBIA, NFKBIZ, NKX2-1, NOTCH1, NOTCH2, NPM1, NRAS, NTRK1, NTRK2, NTRK3, PALB2, PAX5, PBRM1, PDCD1LG2, PDGFRA, PDGFRB, PHF6, PHOX2B, PIK3C2B, PIK3CA, PIK3R1, PIM1, PMS1, PMS2, PRDM1, PRF1, PRKAR1A, PRKCI, PRKDC, PRKN, PTCH1, PTEN, PTPN11, RAD21, RAF1, RARA, RB1, REL, RET, ROS1, RUNX1, SBDS, SDHAF2, SDHB, SDHC, SDHD, SETBP1, SETD2, SF3B1, SH2B3, SMAD2, SMAD4, SMARCA4, SMARCB1, SMC3, SMO, SOCS1, SOX2, SOX9, SRSF2, STAG2, STAT3, STAT6, STK11, SUFU, SUZ12, TCF3, TCF7L2, TENT5C, TERT, TET2, TNFAIP3, TP53, TSC1, TSC2, U2AF1, VHL, WRN, WT1, XPA, XPC, XPO1, ZNF217, ZRSR2
Column: 41467_2021_21068_MOESM4_ESM.xlsx-oncop_cn-GENE
Caption: (total N = 208) in three distinct cohorts (two whole exome sequencing [WES] and **1**)  Supplementary Data 1

Genes (138): ABCG2, ACAT1, ADORA2A, AHR, AKT1, ALK, ARF1, ATM, ATP5MGL, AURKB, AXL, BAX, BCL2, BCL2L1, BCL2L10, BIRC5, BRAF, BRDT, BTK, CA9, CASP3, CERK, CNR2, CPT1A, CRBN, CTSL, CXCR2, DHFR, DNM1, DNMT1, DOT1L, DRD2, EGFR, EHMT2, EP300, EZH2, F2R, FAAH, FLT3, FNTA, GPER1, GPX4, GSK3B, HDAC1, HDAC3, HDAC6, HDAC8, HMGCR, HNF4A, HSP90AA1, IDH1, IGF1R, IKBKB, IKBKE, JAK2, KDM1A, KIF11, KLF5, KPNB1, LYPLA1, MAP3K8, MAPK14, MCL1, MDM2, MEN1, MET, MGMT, MTOR, NAE1, NAMPT, NCEH1, NPM1, NR0B2, NR1D1, NR1H4, NR3C1, P2RX7, PAK4, PDE5A, PDK2, PIK3CA, PIK3CB, PIK3CD, PIK3CG, PKM, PLAUR, PLD2, PLK1, POLA1, PPID, PRKCB, PRKDC, PSMB5, PTGS2, PTK2, PTP4A3, RAD51, RARA, RARB, RARG, RHOA, RIPK1, RRM1, S1PR1, S1PR2, S1PR3, SIRT1, SIRT2, SLC5A1, SMO, SPHK1, SRC, SRD5A2, STAT3, STK33, SYK, TACC3, TASP1, TERT, TGFBR1, TOP1, TOP2A, TP53, TRPC6, TRPV4, TTK, TXN, TYMS, UBA1, UGCG, USP14, USP7, VCP, VDR, WEE1, WRN, XIAP, XPO1
Column: 41467_2021_21068_MOESM14_ESM.xlsx-CTRP_ssGSEA_AUC_corr-gene_name_of_protein_target
Caption: and 9 distinct non-sarcomatoid kidney cancer cell lines (Supplementary Fig. S12a, b; Supplementary Data **11**)  Supplementary Data 11

Genes (124): AKT2, ALK, APC, AR, ARAF, ARID1A, ARID1B, ASXL1, ATM, ATRX, AURKA, B2M, BAP1, BCL2L12, BCL6, BRAF, BRCA1, BRCA2, BRIP1, CCNE1, CDC73, CDH1, CDK6, CDKN1A, CHEK2, CIITA, CREBBP, CUX1, DNMT3A, EGFR, EP300, ERBB2, ERBB3, ERBB4, ERCC2, ERCC3, ERCC5, ETV1, ETV5, ETV6, FANCA, FANCD2, FANCG, FBXW7, FGFR1, FGFR2, FGFR3, FH, FLT1, FLT4, GATA4, GLI1, GLI2, GPC3, HRAS, IDH2, IGF1R, JAK3, KDM5C, KDR, KMT2D, KRAS, MAP2K4, MAP3K1, MAPK1, MDM2, MET, MITF, MLH1, MPL, MSH6, MTOR, MUTYH, MYB, MYBL1, MYCL, MYCN, NF2, NFE2L2, NFKBIZ, NOTCH1, NOTCH2, NTRK2, NTRK3, PAX5, PBRM1, PIK3C2B, PIK3R1, PMS2, PRDM1, PRF1, PRKDC, PRKN, PTEN, RAF1, RARA, RB1, RET, ROS1, SDHB, SETBP1, SETD2, SH2B3, SMAD4, SMARCA4, SMARCB1, SMC3, SMO, SOX2, SOX9, STK11, TCF3, TERT, TET2, TP53, TSC1, TSC2, VHL, WRN, WT1, XPA, XPC, XPO1, ZNF217
Column: 41467_2021_21068_MOESM6_ESM.xlsx-Oncop_mutations-genes
Caption: did not differ between S and non-S RCC tumors (p = 0.21; Supplementary Fig. S**3**)  Supplementary Data 3

Genes (50): AKT2, APC, ARID1A, ARID1B, ATM, ATRX, AURKA, B2M, BAP1, BMPR1A, BRCA1, BRIP1, CDC73, CDKN1A, CHEK2, CTNNB1, DNMT3A, ERBB3, FANCA, FBXW7, FGFR1, FH, FLT3, GNA11, IDH1, JAK3, KDM6A, MEN1, MLH1, MPL, MTOR, NF2, NOTCH1, PBRM1, PIK3CA, PIK3R1, PTCH1, PTEN, RARA, RB1, REL, SETD2, SOX9, STAG2, TERT, TET2, TP53, TSC1, TSC2, VHL
Column: 41467_2021_21068_MOESM6_ESM.xlsx-Malouf_mutations-genes
Caption: did not differ between S and non-S RCC tumors (p = 0.21; Supplementary Fig. S**3**)  Supplementary Data 3

Paper: PMC7865061
